Source: Rummagene, which extracts columns of genes from supplementary tables. Genes are given as human symbols even where the study used another organism, and not in the table's order.

Genes (52): G0S2, LPAR6, GADD45B, HSPA1A, HSP90AA1, EGR2, CCL20, IER5, DUSP1, EGR1, VEGFA, TTN, CCRL2, CPVL, SGK1, HSPB1, MT2A, ATF3, DNAJB1, CXCL1, SELENOP, PLAUR, FOS, SLC40A1, HSPA6, CCL8, F13A1, POLR1F, NR4A3, CXCL10, CCL2, JUN, OLR1, MRC1, BCL2A1, INSIG1, MAF, IER2, GPR183, WWP1, HSPA1B, NFKB1, PDE4B, TXNIP, PDK4, COXFA4L3, ZNF331, SAMHD1, PHLDA1, IL1B, CCR7, NRP1
Column: CTM2-16-e70864-s001.docx-0-Names

Genes (42): EIF2AK4, CSF2RB, PEX1, RTEL1, ZIC3, RPA1, CAV1, ABCC6, TERT, FAM111B, CHD7, HTRA1, OAS1, ABCA3, PLOD3, SMAD4, SARS2, PARN, TBX4, PTPN11, BMPR2, NOTCH3, SLC2A10, IGFBP7, NKX2-1, TFAP2B, SFTPC, KCNK3, ENG, ENPP1, RASA1, PRDM6, SFTPB, ZCCHC8, FOXF1, MED12, ATP13A3, BCOR, SMAD9, RAB23, EPHB4, UBA1
Column: CTM2-16-e70864-s001.docx-3-Downloaded_Nov_28_2022_5

Paper: PMC13655372
